Source: Rummagene, which extracts columns of genes from supplementary tables. Genes are given as human symbols even where the study used another organism, and not in the table's order.

Genes (5): ACTB, GAPDH, GUSB, RASSF1, RPN1
Column: 1471-2407-10-75.nxml--Gene

Paper: PMC2841140
